Paper: PMC10361514
Source: Rummagene, which extracts columns of genes from supplementary tables. Genes are given as human symbols even where the study used another organism, and not in the table's order.

Column: Table_1.xls-Sheet1-Unnamed_2
Caption: 277 DE miRNAs (213 upregulated, 64 downregulated) in TNBC compared with normal tissues ( **Supplementary Table 1**)  Click here for additional data file
Genes (763): AARD, ABAT, ABCA3, ABHD12, ABHD14A-ACY1, ABHD15, ABHD2, ACSM1, ACSS3, ACTR2, ACVR1C, ADCY1, ADCY9, ADCYAP1R1, ADH1B, ADH5, ADIPOQ, ADIRF, ADRA2A, AGR2, AGR3, AGRN, AHDC1, AHNAK, AJM1, AK5, ALDH1B1, ALDH1L1, ALG12, ALOX15B, AMY2B, ANTXR2, ANXA3, AOX1, APOBR, APOD, ARF1, ARF6, ARHGAP11A, ARHGAP22, ARHGAP27, ARHGAP30, ARHGDIB, ARHGEF11, ARHGEF25, ARPC1B, ARVCF, ASS1, ATG101, ATP1B1, ATP2A2, ATP6AP1, ATP6AP2, B4GALT2, BARX1, BARX2, BASP1, BBC3, BCAM, BCAS1, BCL3, BEST1, BHLHE40, BIRC3, BIRC5, BLOC1S3, BMPR1B, BRD3OS, BST2, BTG2, BTN3A2, BUB1B, C11orf96, C17orf58, C1GALT1C1, C1QTNF7, C1R, C1S, C2orf15, C4B, C6orf141, C7, CA12, CA3, CACHD1, CACNG8, CALML5, CAPS, CASP4, CBLB, CBR3, CBX3, CBX7, CCDC106, CCDC117, CCDC80, CCL21, CCL4L2, CCL5, CCN1, CCN2, CCND1, CCS, CD160, CD163, CD248, CD36, CD46, CD74, CDC50B, CDCA5, CDK17, CEACAM6, CEBPG, CELSR2, CENPF, CEP41, CERS2, CERS6, CFB, CFD, CFH, CHD1, CHI3L1, CHST9, CLEC3A, CLEC7A, CLIC6, CLUH, CNDP2, CNTFR, COL10A1, COL11A1, COL1A1, COMP, COQ10B, COTL1, COX4I1, COX6C, CPD, CPSF2, CPSF6, CREBZF, CRIP1, CRIP2, CRTAP, CRYAB, CSNK1G1, CSRNP1, CSRP2, CST1, CSTA, CTDP1, CTHRC1, CTSD, CTSK, CTXN1, CXCL10, CXCL12, CXCL9, CXCR4, CXXC5, CYB561, CYB5R3, CYBB, CYP1B1, CYP4X1, CYTIP, DAZAP2, DBNL, DCAF10, DCAF17, DCHS1, DCN, DCPH1, DDR1, DEGS2, DENND1B, DENND6A, DES, DHPS, DMD, DNAJC1, DOK3, DOLK, DOP1B, DPF3, DPH5, DPP9, DPT, DSG2, DTX3L, DUSP1, DUSP3, E4F1, EARS2, ECI1, EEF1B2, EEIG1, EGR3, EIF2D, EIF3L, ELAPOR1, ELF3, ELL2, EMP1, EPPK1, EPSTI1, ERBB3, ERLIN2, ERO1A, ESPN, ETFB, EVL, EXOC5, EZR, F11R, FABP4, FAM117A, FAM13A, FAM199X, FAM234B, FAM91A1, FAT3, FAU, FAXC, FBL, FBLN5, FBXL15, FBXO17, FBXO6, FCGR3A, FGFR3, FHL1, FILIP1L, FLYWCH2, FMNL3, FMO2, FN1, FOLR2, FOSL2, FOXA1, FOXP4, FRAS1, FSTL1, FYB1, G0S2, G6PC3, GAK, GALNT1, GALNT10, GALNT6, GAPT, GATA3, GBP1, GBP4, GCOM1, GFRA1, GIMAP7, GNA13, GNPTAB, GOLPH3, GPATCH1, GPATCH2, GPC3, GPD1, GPNMB, GPRIN1, GPX3, GRIN3A, GRK2, GRN, GSN, H1-1, H1-4, H1-5, H2AC13, H2AC14, H2AC17, H2AC18, H2BC15, H2BC5, H3-3A, H3C10, H3C11, H3C12, H3C14, H3C15, H3C2, H3C3, H4C13, HAGHL, HAPSTR1, HDGF, HELZ2, HERPUD1, HES4, HLA-A, HLA-B, HLA-C, HLA-DPA1, HLA-DPB1, HLA-DQA1, HLA-DQB2, HLA-DRA, HLA-DRB1, HLA-F, HMGA1, HMGB3, HNRNPA1L3, HOXA5, HPGD, HPN, HPS3, HRH1, HSH2D, HSPA5, HSPA6, HSPB6, ID1, IER3, IFI27, IFI30, IFI44, IFI44L, IFI6, IFIT3, IGF1, IGF2, IGFBP3, IGSF1, IGSF10, IKBKE, IL7R, IMPDH1, INHBA, INSIG1, IPPK, IRAK1, IRF4, IRF7, IRX1, ISG15, ITGA5, ITIH5, ITM2A, ITSN1, JADE2, JMJD8, JUN, KCNE4, KCNIP2, KCNK6, KDM4B, KIF20A, KIF22, KIF5B, KLF16, KPNA2, KRAS, KRT15, KRT18, KRT19, KRT8, LAPTM5, LCK, LDOC1, LGMN, LHFPL6, LILRB5, LMNB2, LMOD1, LMTK3, LMX1B, LPIN2, LRGUK, LRP1, LUM, LYPLA1, MAB21L1, MAGED2, MAL2, MALT1, MAMDC2, MAP2, MAPK8IP2, MAPK8IP3, MAPKAPK2, MARCHF9, MBOAT2, MCCC1, MCF2L, MCL1, MCM3AP, MCM4, MED13L, MEOX2, METRN, MEX3D, MFAP4, MGST1, MICAL2, MISP, MLYCD, MMP11, MMP2, MRPS30, MSI2, MSR1, MT-CO1, MT-CO2, MTDH, MTURN, MUC1, MUC16, MUC5AC, MUC5B, MUCL1, MX1, MYBL2, MYG1, MYO1D, MYO9B, NACA, NACC1, NAT1, NCAPD2, NDN, NDRG2, NDUFV3, NEBL, NET1, NFKBIE, NFKBIZ, NHERF1, NME3, NOB1, NOD2, NPNT, NPR3, NR2F1, NR4A1, NR4A2, NRIP1, NUAK1, NUDT5, NUP210, OAS1, OAS2, OAS3, OGFR, OGN, OLFML1, OLR1, OR4K2, ORAI2, ORMDL3, OSGIN2, P2RY8, PAGR1, PAK6, PALD1, PAPPA2, PARD6B, PARP1, PARP10, PARP12, PCDHGC3, PCK1, PDGFRA, PDGFRL, PDIA4, PDK4, PDLIM5, PGK1, PGM1, PGS1, PHYHIP, PI16, PI4K2B, PIM3, PIP5K1A, PIP5K1B, PIP5K1C, PITX1, PKD2, PLAAT3, PLCB3, PLEC, PLEK2, PLIN1, PLIN3, PLPP3, PLTP, PLXNA4, PMAIP1, POFUT2, POLE, POLM, POLR1G, PPM1H, PPP1R11, PPP1R15B, PPP1R1A, PPP1R1B, PPP6R1, PPT1, PRC1, PRELID3B, PRELP, PREX1, PRKAB2, PRKACB, PRKCD, PRKCI, PRKDC, PRR5L, PRRT3, PRXL2B, PSME2, PTBP3, PTGDS, PTMS, PTN, PTP4A1, PTPN1, PTPRC, PTPRJ, QPRT, QSOX1, RAB11FIP1, RAB30, RAB31, RAB40C, RAB8A, RABL6, RAN, RANGAP1, RARRES2, RASA4, RASA4B, RASAL3, RASSF10, RB1, RBBP7, RBM15B, RBMS3, RBP1, RBPMS, RELB, REPS2, RFNG, RGS1, RGS16, RGS19, RGS7BP, RHBDF2, RHOB, RHOBTB3, RHPN1, RIOX1, RLF, RNASE1, RNF126, RNF19B, RNF213, RNF215, RNF44, RPL11, RPL13A, RPL18, RPL24, RPL29, RPL37A, RPN1, RPN2, RPS20, RPS23, RPS26, RPS6KB1, RRAS, RSAD1, RSPO3, RTL5, S100A1, S100A6, SAA1, SAA2, SAMD9L, SAMSN1, SASH3, SCGB1D2, SCN7A, SCOC, SCRIB, SCUBE2, SDC2, SDS, SEC16A, SEC24D, SELENOP, SELENOT, SEMA3F, SERHL2, SERINC2, SERPINA1, SERPINA3, SERPINA5, SERPINE1, SERPINE2, SERPINF1, SERPING1, SETBP1, SFRP1, SFRP4, SGK1, SGO1, SH3BGRL, SH3BP5, SIAH2, SIGLEC10, SIK2, SLC16A3, SLC25A10, SLC25A27, SLC2A4RG, SLC30A8, SLC33A2, SLC39A11, SLC39A6, SLC44A4, SLC52A2, SMAP2, SMIM29, SMN2, SNCG, SND1, SNRNP70, SNRPN, SOD3, SORL1, SPCS3, SPDEF, SPECC1, SPI1, SPINT1, SPINT2, SPTBN1, SPTBN4, SREBF1, SRPX, SRSF6, ST14, STAC2, STARD10, STAT1, STIP1, STK11, STK32A, STMN2, STON1-GTF2A1L, SULF1, SULF2, SULT1C4, SUZ12, SVEP1, SVIP, SYCP2, SYNDIG1, SYNGR2, SYT7, TAGAP, TAP1, TAPBP, TARBP1, TASL, TASOR2, TAT, TBC1D10C, TBC1D9, TBX18, TCF7L2, TFEC, TFF1, TFF3, TGM2, THBS1, THEMIS2, TIMP2, TK1, TMEM100, TMEM132A, TMEM243, TMEM8B, TMEM9, TMOD1, TMT1A, TNFAIP2, TNFSF10, TNS1, TNS2, TOB1, TOMM7, TOP2A, TP53I13, TPBG, TPD52, TPH1, TPRG1, TPRN, TPX2, TRABD, TRAK1, TRARG1, TRIB1, TRPS1, TSPAN13, TTYH3, TUBA1C, TXNIP, TYMP, UBA5, UBB, UBE2N, UBE2S, UBXN1, UGCG, UHMK1, UNC5C, UROD, UTRN, VAMP2, VEZT, VGLL4, VIM, VOPP1, VSTM2A, VWA1, WAS, WDR90, WIPI1, WLS, WNT4, WSB2, WWC3, WWP1, XAB2, XAF1, XBP1, XDH, YDJC, YWHAH, YWHAZ, ZCCHC3, ZFP36L1, ZFP62, ZNF217, ZNF232, ZNF316, ZNF444, ZNF483, ZNF503, ZNF92

Column: Table_1.xls-Sheet1-Unnamed_4
Caption: 277 DE miRNAs (213 upregulated, 64 downregulated) in TNBC compared with normal tissues ( **Supplementary Table 1**)  Click here for additional data file
Genes (359): AAAS, ACTB, ACTG1, ACTR10, ADAM17, ADD1, ADD3, AK5, ALDH3A2, ALDOA, AMZ2, ANKRD28, ANP32A, ANP32B, AP2A1, APP, APPL1, APTX, ARF1, ARHGAP1, ARHGAP35, ARHGAP9, ARPC1B, ATP1A1, ATP2A2, ATP5ME, ATXN10, BLTP2, BMI1, BMP2K, BRAT1, BRD4, BRMS1, BTG3, C11orf58, C1R, C3, C4A, CABIN1, CAND1, CASP4, CCND1, CCNL1, CD3E, CD59, CD99, CEP95, CHM, CISD3, CMSS1, CNOT7, COL1A2, COTL1, CRACR2B, CREBBP, CSKMT, CTNNA1, CTNND1, CUL3, CYTH2, DAAM1, DAZAP2, DBNL, DCAF11, DCXR, DDB1, DDHD1, DDX10, DDX42, DDX47, DDX5, DEAF1, DGUOK, DHPS, DIXDC1, DPF2, DRAP1, ECSIT, EHBP1, EHMT2, EIF1B, EIF3G, EIF3J, EIF4A2, ENY2, EPHB6, ETFA, ETFB, EVL, EWSR1, EXOSC9, FAH, FAM193A, FBL, FBXO9, FLNA, FLOT1, FN1, FOS, GBGT1, GLUL, GNAI2, GNL3, GRPEL1, GSTZ1, GTF2H1, GTF2I, GULP1, HDGF, HDLBP, HES1, HEXA, HGS, HMG20B, HMGA1, HMGB1, HNRNPC, HSBP1L1, HSP90AA1, ID3, IDH3A, IFI27L2, IFI44L, IFT27, IK, IKBKB, INTS10, IP6K2, IQGAP1, ITPRID2, JAK1, KANK2, KANSL1, KCTD2, KDELR2, KIF22, KLF4, KNOP1, KPNB1, KRR1, KRT18, KTN1, LAMB2, LARS1, LDHA, LETMD1, LIMK1, LLGL1, LMO2, LONP1, LPL, LSM7, MAP2K3, MAT2A, MBD5, MCC, MCFD2, MCM4, MED13L, MED15, MFN2, MICAL2, MIF, MLPH, MOCS2, MRPL24, MRPL27, MTA3, MTUS1, MVD, MX1, MYH9, MYLK, MYSM1, NAA10, NAXE, NCBP2, NCBP3, NCOR2, NDUFA5, NDUFA7, NEIL1, NFKBIA, NGDN, NME2, NOX4, NPM1, NR4A1, OAS3, OAZ1, ODF2, OS9, PABPC4, PAK1, PCOLCE, PDCD6, PDS5B, PDXK, PDZRN3, PFKM, PHC3, PHPT1, PICALM, PIK3R2, PKM, PLEKHM1, PLOD1, PMM1, PMP22, PNPLA2, POLB, POLR1D, POLR2C, PPP2R5C, PPP4R1, PRELID1, PRMT2, PRRC2A, PRRX1, PSIP1, PSMB9, PSMC4, PSMC6, PSMD11, PSMD13, PSMD2, PTK2, PTMA, PTOV1, PTP4A2, PTPN2, QPRT, RAB17, RAB2A, RACK1, RAI14, RALGDS, RANBP1, RBIS, RBM25, RBM5, RBMX2, RBPJ, RELA, RER1, REXO2, RGS3, RILPL1, RMP64, RND3, RNF114, RNF19A, RNF20, RNF40, RNF41, RNPC3, RPL13A, RPL30, RPL32, RPL35, RPL35A, RPL37A, RPL4, RPL41, RPL8, RPLP0, RPS23, RPS8, RPS9, RSL1D1, RSPRY1, RTCA, RTCB, SAFB2, SAP30, SARAF, SCFD1, SCUBE2, SDHA, SEC61G, SELENOH, SELENOP, SESTD1, SGCE, SHISA5, SLA, SLC27A3, SLC2A4RG, SLC38A10, SLC39A7, SLTM, SMARCB1, SMARCE1, SMG7, SMIM20, SNAI2, SNRNP70, SNRPB2, SNRPE, SNX5, SORBS3, SP100, SPART, SPP1, SRA1, SRP19, SRRM1, SRSF5, STRADA, SULF1, SUMF2, SUPT4H1, SYNE1, TALDO1, TAOK3, TAPBP, TBC1D31, TBCA, TGFB3, TMA7, TMEM176A, TMEM183A, TMEM205, TMEM87A, TMPO, TNFSF12, TNRC18, TPGS2, TPM1, TPM4, TRAF4, TRAK2, TRAPPC1, TRIM29, TSHZ1, TUG1, TWF1, UACA, UBE2Z, UBXN1, USP54, VAMP3, VAPA, VDAC2, VRK3, WDFY1, WHR1, XPO1, YBX3, YWHAB, YWHAZ, YY1AP1, ZEB2, ZFAND5, ZNF207, ZNF507, ZNG1A, ZNG1E, ZNHIT3

Column: Table_1.xls-Sheet1-Unnamed_9
Caption: 277 DE miRNAs (213 upregulated, 64 downregulated) in TNBC compared with normal tissues ( **Supplementary Table 1**)  Click here for additional data file
Genes (1675): AAAS, AAGAB, AARD, ABCA10, ABCA8, ABCB5, ABHD14A-ACY1, ABI2, ABL1, ABLIM1, ABLIM3, ACACB, ACBD3, ACKR2, ACSS3, ACTB, ACTN4, ACTR2, ACTR3, ACVR2A, ACVRL1, ADAM15, ADAM9, ADCYAP1R1, ADD3, ADGRA2, ADGRF5, ADGRL3, ADH1B, ADH5, ADIPOQ, ADIPOR1, ADIRF, ADRM1, AFAP1L2, AFF3, AGFG1, AGO2, AGRN, AGTPBP1, AHNAK, AHR, AIF1L, AIMP2, AIP, AK2, AKIRIN1, AKT1, ALCAM, ALDH1A1, ALDH1A2, ALDH1B1, ALDOA, ALG11, ALG12, ALOX15B, ALX4, ALYREF, AMD1, AMIGO2, AMOT, AMOTL1, AMY2B, ANGPTL1, ANKRD13A, ANKRD29, ANKRD35, ANLN, ANO1, ANTXR1, ANTXR2, ANXA4, AOC3, AP1B1, AP5Z1, APEX2, APOBR, APOD, AQP1, ARF6, ARFGAP3, ARFGEF3, ARHGAP10, ARHGAP11A, ARHGAP20, ARHGAP27, ARHGAP30, ARHGDIB, ARHGEF1, ARHGEF16, ARHGEF25, ARHGEF40, ARID4A, ARL5A, ARL6IP1, ARMCX1, ARPC1A, ARPC1B, ARPC2, ARPC3, ARPC5L, ARVCF, ASF1B, ASH1L, ASPM, ATAD1, ATAD2, ATAD3A, ATAD3B, ATF3, ATIC, ATOX1, ATP13A1, ATP1A1, ATP1B1, ATP2A2, ATP2A3, ATP5F1C, ATP5MF, ATP6AP1, ATP6AP2, ATP6V0B, ATP6V1A, ATP6V1G1, ATRX, AURKA, AURKB, B3GNT3, B3GNT7, B4GALT2, BABAM2, BASP1, BAX, BAZ1A, BAZ2B, BCKDK, BCL3, BCL7B, BCR, BDH2, BEX3, BGN, BHLHE41, BICD2, BICDL1, BIRC3, BIRC5, BLTP3A, BMAL2, BNIP3, BOC, BOD1L1, BOP1, BROX, BSG, BUB1, BUB1B, BZW2, C11orf96, C12orf57, C14orf132, C1orf122, C1orf21, C1orf226, C2CD4A, C6orf89, C7, C8orf88, CA11, CA3, CACHD1, CALCOCO1, CALCOCO2, CALCRL, CALML3, CALML5, CALR, CALU, CAMK1D, CAP1, CAPN2, CAPN5, CAPN6, CAPS, CAPZA1, CAPZA2, CASC3, CASP14, CAVIN2, CBX2, CBX3, CBX7, CC2D2A, CCDC102B, CCDC142, CCDC170, CCDC174, CCDC6, CCDC82, CCDC97, CCL2, CCL21, CCL22, CCL5, CCL8, CCN1, CCN3, CCNA2, CCNB1, CCNB2, CCND2, CCNE2, CCNG1, CCNG2, CCT5, CCT6A, CD24, CD74, CD84, CDC20, CDC25B, CDC34, CDC42SE1, CDC45, CDC6, CDCA2, CDCA5, CDCA8, CDCP1, CDH1, CDK1, CDKN1C, CDKN3, CDO1, CDON, CDS1, CEACAM5, CEACAM6, CEBPG, CEMIP, CENPE, CENPF, CENPN, CENPU, CEP162, CEP20, CEP55, CERS6, CFL1, CHCHD10, CHCHD2, CHMP4A, CHPF, CHPF2, CHRDL1, CHTF8, CIAO2A, CIB1, CIITA, CIRBP, CIT, CKAP4, CKS2, CLCA2, CLDN3, CLEC7A, CLIC3, CLIC4, CLIP3, CLMP, CLOCK, CLSPN, CMTM4, CMYA5, CNN1, CNTFR, CNTLN, COL10A1, COL11A1, COL14A1, COL17A1, COL1A1, COL5A1, COLGALT1, COMP, COPG1, COQ8A, CORO2A, COTL1, COX5A, CPD, CPE, CPSF1, CPSF2, CREB3L1, CREBRF, CRIM1, CRIP1, CRIP2, CRISP3, CRTAP, CRY2, CRYBG3, CRYZL1, CSF2RB, CSRNP1, CSTB, CTDSPL, CTHRC1, CTNNBIP1, CTNND2, CTSA, CTSB, CTSC, CTSD, CTSF, CTSS, CTXN1, CUEDC2, CUL2, CXADR, CXCL10, CXCL12, CXCL17, CXCL8, CXCL9, CXCR4, CYB561, CYB5D2, CYBB, CYBRD1, CYC1, CYCS, CYGB, CYP2S1, CYP4F22, CYRIB, DAAM2, DACH1, DACT3, DAP, DAZAP2, DBNDD1, DBNL, DBP, DBX2, DCBLD1, DCDC2, DCHS1, DCLK1, DCN, DCX, DDAH2, DDIT4, DDR2, DDX39A, DDX42, DENND2A, DENND5B, DEPDC1, DEPDC1B, DHCR24, DHCR7, DHTKD1, DIAPH1, DIO2, DIXDC1, DLAT, DLC1, DLGAP5, DLK1, DMD, DNAI4, DNAJB1, DNAJB11, DNAJB12, DNAJB6, DNAJC11, DNAJC5, DNASE2, DNM2, DNMBP, DOCK1, DOP1B, DPH5, DPP3, DPP9, DPT, DSC2, DSG2, DSP, DST, DTX3L, DTYMK, DUS1L, DUSP10, DUSP16, DUSP3, DYNC2H1, DYNC2I2, E2F1, E2F2, EARS2, EBF1, EBNA1BP2, ECM2, ECT2, EDNRB, EEF1A2, EEIG1, EFHD2, EFNA4, EFR3A, EGFLAM, EGLN3, EHD4, EID1, EIF2AK1, EIF2D, EIF3A, EIF3L, EIF4A2, EIF4B, EIF4E3, EIF4EBP1, EIF4H, EIF6, ELAVL1, ELF3, ELF4, ELL2, ELOA, ELOVL5, ELP2, EMC10, EN1, ENAH, ENO1, ENO2, EPB41L1, EPB41L2, EPCAM, EPHB4, EPM2AIP1, EPN1, EPS8L2, EPSTI1, ERO1A, ESD, ESR1, ESRP1, ETF1, ETV1, EVC, EVI5, EVPL, EXO1, EXOC5, EXOC6B, EXOSC4, EZH1, EZH2, EZR, F11R, F2RL2, FAM111B, FAM13A, FAM149A, FAM174C, FAM177A1, FAM184A, FAM228B, FAM89B, FAM91A1, FARP1, FAT4, FAU, FAXDC2, FBL, FBLN5, FBLN7, FBXL12, FBXL3, FBXL6, FBXO17, FBXO45, FBXO6, FCGR2A, FCGR3A, FGD2, FGF1, FGF10, FGFR4, FGL2, FKBP15, FLAD1, FLII, FLNB, FLYWCH2, FMO2, FMO3, FMOD, FN1, FNDC1, FOSL1, FOSL2, FOXJ2, FOXK2, FOXM1, FOXP4, FPR3, FRA10AC1, FREM1, FRK, FRS2, FRZB, FTH1, FTL, FTO, FTSJ3, FUCA1, FXYD1, FYB1, FZD7, G0S2, G6PD, GADD45B, GAK, GALNT1, GALNT10, GALNT16, GALNT3, GANAB, GAPDH, GARS1, GART, GATAD2A, GBP1, GBP5, GDE1, GFUS, GGCT, GHR, GIPC1, GLI2, GLI3, GLS, GLT8D2, GLTP, GLYATL2, GMIP, GNA13, GNB4, GNB5, GNG11, GNG2, GNL1, GNPNAT1, GOLIM4, GOLM1, GOLPH3, GP2, GPAM, GPATCH1, GPC3, GPD1, GPI, GPR107, GPR157, GPRASP1, GPRC5A, GPRIN1, GRAMD1A, GRB2, GREB1, GRHL2, GRK2, GRN, GSN, GSPT1, GSR, GSTK1, GSTM1, GSTM2, GSTM3, GSTM5, GTF2F1, GTF2IRD1, GTF2IRD2, GTPBP4, GTSE1, GUSB, GYG2, H1-5, H2AC11, H2AC12, H2AC13, H2AC14, H2AC16, H2AC17, H2AC18, H2AC20, H2AC6, H2AC8, H2AZ1, H2BC10, H2BC11, H2BC14, H2BC17, H2BC3, H2BC5, H2BC7, H3-3A, H3C10, H3C11, H3C12, H3C14, H3C15, H3C2, H3C3, H3C7, H4C1, H4C11, H4C12, H4C13, HADHA, HASPIN, HBP1, HCAR2, HDGF, HEBP2, HERC1, HES6, HGF, HGS, HIF1A, HILPDA, HK2, HLA-A, HLA-B, HLA-C, HLA-DPA1, HLA-DRA, HLA-DRB1, HLA-F, HLF, HLTF, HMGA1, HMGB3, HMGCS1, HMMR, HMOX1, HNRNPA1, HNRNPA1L3, HNRNPDL, HOXA5, HPRT1, HPSE2, HR, HSF1, HSH2D, HSP90AA1, HSP90AB1, HSPA14, HSPA1A, HSPA5, HSPB6, HSPE1, HSPH1, HTATIP2, ICA1, ICAM1, ID3, IDH2, IER3, IFI30, IFI44L, IFIT5, IFT122, IGF1, IGF1R, IGFBP7, IGSF10, IK, IL17RD, IL1R1, IL2RB, IL33, IL6ST, IL7R, IMPA2, IMPDH1, IMPDH2, INF2, ING4, INHBA, IP6K2, IQANK1, IQGAP3, IRAK1, IRF6, IRF8, IRS2, IRX1, ISG15, ISOC2, ITCH, ITGB4, ITM2A, ITM2B, ITPR1, ITPR3, JADE1, JAM3, JCHAIN, JMY, JPT1, JUP, KANK2, KAT6B, KATNAL1, KBTBD7, KCMF1, KCNIP2, KCNK6, KCTD5, KDELR2, KDM7A, KHDRBS3, KIAA0825, KIAA1671, KIF11, KIF13A, KIF14, KIF16B, KIF18B, KIF20A, KIF21A, KIF22, KIF26A, KIF26B, KIF2C, KIF4A, KIF5B, KIFC1, KIZ, KLF5, KLHDC7B, KLHL13, KLHL20, KLK1, KMT5A, KNOP1, KNSTRN, KPNA2, KPNA3, KRT15, KRT16, KRT19, KRT23, KRT6A, KRT7, KRT8, KRT80, KRT81, LACC1, LAD1, LAGE3, LAMA2, LAMA3, LAMA4, LAMA5, LAMB1, LAMTOR2, LAPTM4B, LAPTM5, LARP4B, LARP6, LARP7, LBP, LCA5, LCK, LCN2, LCP1, LCP2, LDB1, LDB2, LDHA, LDHD, LDLR, LDOC1, LETMD1, LGALS3, LHFPL6, LIF, LIFR, LIMK1, LIMS1, LIPH, LITAF, LLGL1, LLGL2, LMAN1, LMCD1, LMNB1, LMNB2, LMOD1, LONRF2, LOX, LPAR1, LPGAT1, LPL, LRATD2, LRFN5, LRIG1, LRP6, LRRC59, LRRFIP1, LSR, LTBP3, LTBP4, LTF, LUM, LURAP1, LY6D, LYN, LYPLA1, LZTS1, MAB21L1, MACC1, MAD2L1, MAD2L2, MAL2, MAML2, MAML3, MAP1A, MAP3K2, MAP3K20, MAP3K7, MAPK13, MAPK9, MAPKAP1, MAPKAPK2, MARCHF6, MARCO, MARF1, MAST4, MATN2, MAZ, MB, MBTD1, MCF2L, MCM10, MCM2, MCM4, MDC1, MDH2, MEIS1, MEOX2, MET, METRN, METTL26, MEX3A, MEX3D, MFAP4, MFHAS1, MFSD12, MGAT4B, MGMT, MGP, MICAL2, MIF, MILR1, MKI67, MKNK2, MLXIP, MLYCD, MMP11, MMP16, MMP9, MND1, MOB3B, MOCS1, MPEG1, MPHOSPH6, MPHOSPH8, MRPL12, MRPL37, MRPL42, MRPS10, MRPS15, MSANTD3, MSN, MSR1, MT-CO1, MT-CO2, MT-ND5, MTDH, MTFR1, MTHFD1L, MTHFD2, MTPN, MTSS1, MUC1, MUC5B, MX1, MXI1, MXRA7, MYBL1, MYBL2, MYD88, MYG1, MYH10, MYH11, MYH14, MYO10, MYO1D, MYO1E, MYO5B, MYO6, MYO9B, N4BP2L2, NAA50, NAB1, NACA, NACC1, NAMPT, NANOS1, NANS, NATD1, NAV3, NBEA, NBPF1, NBPF12, NCCRP1, NDN, NDRG1, NDRG2, NDUFS4, NDUFV1, NEBL, NECTIN4, NEK1, NEK10, NEK2, NEK6, NES, NET1, NFAT5, NFATC3, NFE2L3, NFIA, NFKBIE, NFKBIZ, NHSL3, NIBAN2, NID1, NIN, NINL, NKIRAS2, NME1, NMI, NOD2, NOMO1, NOP53, NOP56, NOVA1, NPLOC4, NPM1, NPNT, NPR1, NR1D1, NR2F1, NR2F2, NR3C1, NR4A1, NR4A2, NRIP2, NRXN2, NSD2, NSUN2, NT5C, NT5DC2, NTN4, NUDT5, NUF2, NUMA1, NUP205, NUP210, NUS1, NUSAP1, NUTF2, NYNRIN, OAS2, ODC1, ODF2, OGA, OGN, OLFML1, OLFML2A, OLFML3, OLR1, ONECUT2, OPN3, ORC6, OSR1, OSTF1, OTUD6B, OXTR, P4HA1, P4HB, PABPC1, PABPC3, PADI2, PAICS, PAK2, PAK3, PAK4, PAK6, PALM, PAMR1, PAPSS2, PAQR4, PARP1, PARP12, PARVA, PARVG, PATJ, PAX9, PBX1, PBX3, PCDH1, PCDH18, PCM1, PCNA, PDCD4, PDE5A, PDE7B, PDGFA, PDGFRA, PDGFRB, PDGFRL, PDIA3, PDIA4, PDIA6, PDK1, PDP1, PDS5B, PDXK, PDZK1IP1, PDZRN3, PEAK1, PEG3, PELI2, PENK, PER1, PER3, PERP, PFDN5, PFDN6, PFKM, PFKP, PFN1, PGAM1, PGAP6, PGK1, PGM3, PGR, PHF10, PHF3, PHLDA2, PI15, PI4K2B, PIBF1, PIK3AP1, PIK3CB, PIK3R5, PIP5K1A, PIP5K1C, PITPNM1, PITX1, PJA2, PKIG, PKM, PKP3, PLA2G2A, PLAGL1, PLAT, PLAUR, PLCB3, PLCL2, PLEK, PLEKHA4, PLEKHA5, PLEKHA6, PLEKHH2, PLIN1, PLIN2, PLIN3, PLK1, PLOD1, PLOD2, PLPP3, PLSCR4, PLXDC1, PLXNA1, PLXNA3, PLXNB2, PMEPA1, PNP, POFUT2, POLD1, POLE, POLI, POLR1F, POLR2A, POLR2K, POR, PPIA, PPP1CA, PPP1CB, PPP1R11, PPP1R14B, PPP1R14C, PPP1R1A, PPP4C, PPP6R1, PPT1, PRC1, PRDM5, PRDX1, PRELID3B, PREX2, PRKAR1A, PRKCD, PRKCI, PRKCZ, PRMT2, PROM2, PROX1, PRPF38A, PRPS2, PRR11, PRRG4, PRSS22, PRSS27, PSIP1, PSMA6, PSMA7, PSMB2, PSMB9, PSMD1, PSMD3, PSME2, PSME4, PSMG3, PTBP3, PTGDS, PTHLH, PTK6, PTK7, PTN, PTPN12, PTPN13, PTPRC, PTPRF, PTPRG, PTPRM, PUM1, PURA, PXDC1, PXDN, PYCR1, PYGM, QSOX1, R3HDM4, RAB11FIP1, RAB30, RAB31, RAB3IL1, RAB5IF, RABL3, RABL6, RACK1, RAD21, RAD23A, RAD23B, RAI2, RALA, RAN, RAP2A, RAPGEF5, RAPGEFL1, RARG, RARRES2, RASAL3, RASSF3, RB1, RBL1, RBM38, RBMS3, RBMX, RBP1, RBP4, RBPMS, RC3H2, RCAN3, RCC1, RCC2, RDH10, RECQL4, REEP5, RELN, REST, RGMA, RGS2, RGS22, RGS5, RHBDF2, RHEB, RHOBTB2, RHOJ, RHPN1, RILPL1, RIPK2, RIT1, RMND1, RNASEL, RNF113A, RNF126, RNF19B, RNF213, RNF6, RPA3, RPL10A, RPL11, RPL13, RPL14, RPL15, RPL18, RPL23, RPL23A, RPL24, RPL26, RPL29, RPL3, RPL31, RPL32, RPL34, RPL35A, RPL36A, RPL4, RPL5, RPL7A, RPL9, RPN1, RPN2, RPS10, RPS14, RPS20, RPS23, RPS24, RPS27, RPS27A, RPS4X, RPS6KA1, RRM2, RSL24D1, RSPO3, RTCA, RUFY2, RUNX1, RUNX1T1, RUNX3, RUSC2, S100A11, S100A14, S100A16, S100A2, S100A8, S100A9, S100B, S100P, SAA1, SACK1A, SACK1D, SAFB, SALL2, SAMD9L, SAP30, SAPCD2, SASH1, SAT1, SBF1, SBF2, SBK1, SBNO2, SCAPER, SCARA5, SCN7A, SCOC, SCRIB, SCYL2, SDAD1, SDC1, SDC2, SDC4, SDCBP, SDCBP2, SDF2L1, SDS, SEC11C, SEC24D, SEC61B, SEC61G, SEC62, SELENOP, SELENOS, SELENOT, SELPLG, SEMA3C, SEMA5A, SEMA6A, SEPHS2, SEPTIN10, SERINC1, SERINC2, SERPINE1, SERPING1, SERPINH1, SERTAD2, SESN3, SETBP1, SEZ6L2, SFRP1, SGCE, SGK1, SGO1, SGSM2, SH2B2, SH3BGRL3, SH3BP4, SH3BP5, SH3D19, SIM2, SIRT1, SIRT3, SIX2, SKA3, SLC11A1, SLC16A3, SLC25A10, SLC25A32, SLC25A39, SLC25A43, SLC27A4, SLC2A1, SLC2A4RG, SLC34A2, SLC35E1, SLC44A4, SLC48A1, SLC52A2, SLC7A1, SLC7A5, SLC8A1, SLIT2, SMAD5, SMAP2, SMARCA2, SMARCA4, SMARCC2, SMARCD2, SMC4, SMCO4, SMG1, SMG5, SMG6, SMIM26, SMOC2, SMS, SNRPB, SNRPC, SNRPN, SNUPN, SNX1, SNX10, SNX6, SOBP, SOCS3, SOD3, SORBS1, SPAG5, SPARCL1, SPART, SPATA6, SPATA7, SPECC1, SPHK1, SPI1, SPIDR, SPINT1, SPINT2, SPNS2, SPOCK2, SPON2, SPRING1, SPRY1, SPRY2, SPSB1, SPTAN1, SPTBN1, SPTSSB, SRD5A3, SREBF1, SRPK1, SRPRB, SRPX, SRSF2, SS18L1, SSH1, SSR1, SSX2IP, ST13, ST14, ST3GAL1, ST6GAL1, STARD13, STAT1, STAT3, STAT5B, STAT6, STC2, STEAP4, STIP1, STK17B, STK26, STK38L, STK39, STK40, STMN1, STON1-GTF2A1L, STRBP, STT3B, STX3, STX6, STXBP2, STYX, SULF1, SULT1A1, SULT1C4, SUMO3, SUPT6H, SVIL, SVIP, SYF2, SYNE1, SYNGR2, SYNM, SYNPO2, TACC1, TACC2, TACC3, TACSTD2, TAGLN2, TAP1, TAPT1, TASL, TASOR2, TAT, TBC1D1, TBC1D10B, TBC1D2, TBC1D2B, TBX18, TC2N, TCEA1, TCEAL5, TCEAL7, TCF3, TCF4, TCF7L1, TCF7L2, TEAD2, TEF, TES, TET1, TFAP2B, TFEC, TFG, TFRC, TGFBR1, TGFBR3, TGM2, THBS1, THRA, THRB, THTPA, TIMM17A, TIMP2, TIMP3, TIPRL, TJP1, TK1, TLN1, TMC5, TMC6, TMED9, TMEM123, TMEM132A, TMEM14C, TMEM165, TMEM45A, TMEM79, TMEM98, TMOD1, TMSB10, TMT1A, TNFAIP1, TNFRSF12A, TNFSF10, TNNT1, TNRC6B, TNRC6C, TNS1, TNS2, TOMM5, TONSL, TOP2A, TP53BP1, TP53BP2, TPD52, TPD52L1, TPD52L2, TPI1, TPM3, TPM4, TPX2, TRAF7, TRAM1, TRAPPC9, TRARG1, TRIB1, TRIB2, TRIM14, TRIM47, TRIM56, TSC1, TSHZ1, TSHZ2, TSLIG1, TSPAN13, TSPYL2, TTC28, TTC7A, TTK, TTYH3, TUBA1C, TUBA4A, TUBB2A, TUBB3, TUBB4B, TWF1, TXN, TXNIP, TYMP, TYMS, UACA, UBA6, UBB, UBD, UBE2C, UBE2J1, UBE2L3, UBE2N, UBE2S, UBE2T, UBE2V1, UBQLN4, UBXN1, UCHL5, UCP2, UGGT1, UHMK1, UHRF1, UNC119B, UROD, USP11, USP16, USP18, USP31, USP46, USP6NL, UST, UTRN, VAC14, VAMP2, VAMP8, VASN, VASP, VBP1, VEGFA, VEGFD, VGLL4, VIM, VOPP1, VPS37B, VTA1, VWA1, WARS1, WASHC2C, WDFY2, WDR1, WDR19, WDR45B, WDR86, WIPI1, WSB2, WWC3, XAB2, XPC, XPO6, YARS1, YBX1, YES1, YKT6, YPEL3, YTHDC1, YTHDF1, YWHAH, YWHAZ, YY1AP1, ZBED4, ZBTB16, ZBTB20, ZBTB22, ZC3H13, ZC3H4, ZC3H6, ZC3HAV1, ZDBF2, ZDHHC20, ZDHHC9, ZFP62, ZMIZ2, ZMYND8, ZNF100, ZNF217, ZNF219, ZNF267, ZNF302, ZNF33B, ZNF367, ZNF423, ZNF483, ZNF512, ZNF516, ZNF598, ZNF622, ZNF654, ZNF687, ZNF710, ZNF714, ZNF721, ZNF737, ZNF765, ZNF853, ZNF875, ZNF90, ZNF92, ZNG1A, ZNRF2, ZSCAN12, ZSWIM7, ZWINT

Column: Table_1.xls-Sheet1-Unnamed_11
Caption: 277 DE miRNAs (213 upregulated, 64 downregulated) in TNBC compared with normal tissues ( **Supplementary Table 1**)  Click here for additional data file
Genes (472): AAAS, ABHD1, ACSL3, ACTN1, ADD1, ADD3, ADH1B, AHSA1, ALCAM, ALDOA, ALKBH5, ANAPC5, ANKLE2, ANP32A, ANTXR1, AOPEP, AP2A1, AP2M1, APEH, APOD, ARF1, ARHGAP1, ARHGAP5, ARHGDIB, ARHGEF10, ARID1B, ARL6IP1, ARL8B, ARPC5L, ASPH, ATF2, ATMIN, ATP13A1, ATP1A1, ATP5F1C, ATXN2, AZGP1, AZI2, B4GALT7, BABAM1, BHLHE40, BLTP2, BMP2K, BOLA2B, BRAT1, C1S, C3, CACYBP, CALR, CANX, CASC3, CBX7, CCDC6, CCNG1, CCT5, CCZ1B, CD44, CD46, CD81, CDK13, CDK7, CEBPZ, CENPF, CENPV, CEP104, CEP152, CEP95, CHD4, CHFR, CISD3, CLASP2, CLEC16A, CMTM4, CNDP2, CNN3, COA4, COL1A1, COL1A2, COMMD1, COPG1, COPS5, CORO1C, COTL1, COX6A1, CREB3L1, CSRNP2, CTDSP2, CUL4A, CYBA, DALRD3, DAZAP2, DCTN1, DDB1, DDX10, DDX23, DECR1, DNAJA3, DNAJB2, DNAJC11, DNASE2, DNM2, DPM2, DRAP1, E2F4, ECRG4, ECSIT, EEF1A1, EEF1D, EFNA1, EHBP1, EHD1, EIF1B, EIF2A, EIF3C, EIF3J, EIF4G2, EIF5B, EMD, ENO1, EPRS1, ERI2, ETFA, EVI5, EXOSC9, FAAP20, FAM149B1, FAM204A, FARP1, FASTKD4, FBXL5, FIBP, FKBP9, FLOT1, FMR1, FN1, FN3K, FOXP1, FPGS, FTH1, FTO, FUS, GGCX, GGNBP2, GLS, GLYATL1, GNAS, GNB2, GOSR1, GPBP1, GPI, GPS2, GRAMD2B, GRB2, GSTP1, GSTZ1, GTF3A, GTPBP4, GUK1, HACL2, HAUS8, HBB, HCLS1, HECTD1, HERPUD1, HINFP, HK1, HMG20B, HMGA1, HNRNPC, HSP90AA1, HSPA9, HSPB1, ID3, IFI27, IFRD2, IFT52, IP6K2, IQGAP1, ITGA5, ITPRID2, IWS1, KAT6B, KCNAB2, KDM5B, KHSRP, KIDINS220, KIF22, KMT5A, KNOP1, LAMB1, LASP1, LCP2, LDHA, LEMD2, LGALS1, LGMN, LIMK1, LLGL2, LMO2, LONP1, LRBA, MACF1, MACROH2A1, MAGED2, MAP2K3, MAP7D1, MAPKAPK5, MATR3, MBTPS1, MEAF6, MFN2, MGAT5, MGLL, MIF, MKLN1, MKNK2, MMAB, MOCS1, MOK, MORC4, MPG, MRFAP1L1, MRPL38, MRPS11, MRPS15, MS4A7, MSN, MTA3, MTSS1, MUC1, MVD, MYG1, MYH9, MYL6, NAA10, NAMPT, NANS, NAXE, NBEAL2, NCOR1, NDRG1, NDUFA5, NDUFA7, NDUFS4, NDUFS7, NFE2L3, NIN, NINJ1, NISCH, NIT2, NKIRAS2, NOL8, NONO, NOX4, NPL, NR1H2, NR4A1, NSD1, OAS3, OAZ1, OAZ2, ODF2, OGFOD1, ORC4, OS9, P4HB, PABPC4, PAK2, PALLD, PARP1, PARVG, PBX1, PCK2, PCMTD1, PCOLCE, PDCD6, PDZD11, PDZRN3, PEX19, PFKM, PHACTR2, PHB2, PHC3, PICALM, PIGQ, PILRB, PITPNB, PKP4, PLAUR, PLXNC1, PMPCB, PNN, PNPLA2, POGZ, POLE3, POLR2C, POLR2H, POSTN, PPIA, PPIB, PPIG, PPP1R16A, PPP1R2, PPP4C, PPP6R3, PRCC, PRELID1, PRKAR1A, PRMT2, PRPF31, PRPF38B, PRRC1, PRRC2A, PRRX1, PSIP1, PSMB9, PSMC1, PSMC4, PSMC6, PSMD11, PSMD3, PTMA, PTPRS, PUF60, PUM1, PUM3, QARS1, RAB2A, RAB34, RALGDS, RALY, RASSF4, RBBP7, RBM7, RCN1, RELA, REXO2, RFX5, RHPN2, RND3, RNF213, RPL10, RPL19, RPL26, RPL30, RPL32, RPL7L1, RPL8, RPL9, RPS11, RPS8, RSL1D1, S100A8, SAP30BP, SAT1, SCAMP2, SCARB2, SCFD1, SELENOP, SELENOS, SELENOT, SENP6, SERBP1, SFXN1, SGSM3, SH3D19, SH3GLB2, SH3YL1, SIRT7, SIVA1, SLC2A1, SLC39A7, SLTM, SMAD1, SMARCB1, SMARCC2, SMARCE1, SMG7, SMIM20, SMYD3, SNRNP200, SNRNP40, SNRPA, SNRPE, SNX5, SORBS3, SPART, SPCS1, SPP1, SPTAN1, SPTLC1, SREBF1, SRP19, SRSF3, SRSF4, ST6GALNAC4, STAM2, STAT3, STX3, SULF1, SULT1A1, SVIL, SYNGR2, TALDO1, TBC1D9B, TBCA, TCEA2, TCP1, TET2, TFAP2A, TGM2, TK1, TMED9, TMEM134, TMEM141, TMEM179B, TMEM205, TNFRSF1A, TNIP1, TNS1, TPD52, TPM4, TRIM29, TRIO, TRIP6, TSHZ1, TSLIG3C, TTYH3, TUBE1, TUBG1, TXNDC5, TXNDC9, TYMS, UACA, UAP1, UBAP2L, UBE2V1, UBXN1, UCHL1, UQCRQ, USP11, VAMP3, VAPA, VDAC2, VEGFA, VEZT, WAC, WASHC2C, WBP2, WDFY1, WDHD1, WDR74, WHR1, WSB1, XAB2, XPO7, YARS1, YBX3, YWHAZ, YY1, YY1AP1, ZC3H13, ZC3H8, ZEB2, ZFAND2A, ZFAND5, ZFYVE21, ZNF207, ZNF583, ZNF83, ZNG1E, ZNHIT3

Column: fonc-13-1113115.pdf-6-lncRNA
Genes (10): ANTXR1, BRAT1, FLOT1, NONO, POLR2H, SORBS3, SPCS1, TALDO1, WBP2, ZFYVE21

Column: fonc-13-1113115.pdf-6-mRNA
Genes (11): ALG12, ALOX15B, B3GNT3, CYB5D2, HOXA5, NYNRIN, PAK6, PAMR1, PYGM, SCAPER, SLC34A2

Column: Table_2.xls-Sheet1-mRNA
Caption: 120 shared dysregulated lncRNAs were concordantly changed in luminal B BC and TNBC ( **Supplementary Table 2**)  Click here for additional data file
Genes (373): AARD, ABHD14A-ACY1, ACSS3, ACTR2, ADCYAP1R1, ADH1B, ADH5, ADIPOQ, ADIRF, AGRN, AHNAK, ALDH1B1, ALG12, ALOX15B, AMY2B, ANTXR2, APOBR, APOD, ARF6, ARHGAP11A, ARHGAP27, ARHGAP30, ARHGDIB, ARHGEF25, ARPC1B, ARVCF, ATP1B1, ATP2A2, ATP6AP1, ATP6AP2, B4GALT2, BASP1, BCL3, BIRC3, BIRC5, BUB1B, C11orf96, C7, CA3, CACHD1, CALML5, CAPS, CBX3, CBX7, CCL21, CCL5, CCN1, CD74, CDCA5, CEACAM6, CEBPG, CENPF, CERS6, CLEC7A, CNTFR, COL10A1, COL11A1, COL1A1, COMP, COTL1, CPD, CPSF2, CRIP1, CRIP2, CRTAP, CSRNP1, CTHRC1, CTSD, CTXN1, CXCL10, CXCL12, CXCL9, CXCR4, CYB561, CYBB, DAZAP2, DBNL, DCHS1, DCN, DMD, DOP1B, DPH5, DPP9, DPT, DSG2, DTX3L, DUSP3, EARS2, EEIG1, EIF2D, EIF3L, ELF3, ELL2, EPSTI1, ERO1A, EXOC5, EZR, F11R, FAM13A, FAM91A1, FAU, FBL, FBLN5, FBXO17, FBXO6, FCGR3A, FLYWCH2, FMO2, FN1, FOSL2, FOXP4, FYB1, G0S2, GAK, GALNT1, GALNT10, GBP1, GNA13, GOLPH3, GPATCH1, GPC3, GPD1, GPRIN1, GRK2, GRN, GSN, H1-5, H2AC13, H2AC14, H2AC17, H2AC18, H2BC5, H3-3A, H3C10, H3C11, H3C12, H3C14, H3C15, H3C2, H3C3, H4C13, HDGF, HLA-A, HLA-B, HLA-C, HLA-DPA1, HLA-DRA, HLA-DRB1, HLA-F, HMGA1, HMGB3, HNRNPA1L3, HOXA5, HSH2D, HSPA5, HSPB6, IER3, IFI30, IFI44L, IGF1, IGSF10, IL7R, IMPDH1, INHBA, IRAK1, IRX1, ISG15, ITM2A, KCNIP2, KCNK6, KIF20A, KIF22, KIF5B, KPNA2, KRT15, KRT19, KRT8, LAPTM5, LCK, LDOC1, LHFPL6, LMNB2, LMOD1, LUM, LYPLA1, MAB21L1, MAL2, MAPKAPK2, MCF2L, MCM4, MEOX2, METRN, MEX3D, MFAP4, MICAL2, MLYCD, MMP11, MSR1, MT-CO1, MT-CO2, MTDH, MUC1, MUC5B, MX1, MYBL2, MYG1, MYO1D, MYO9B, NACA, NACC1, NDN, NDRG2, NEBL, NET1, NFKBIE, NFKBIZ, NOD2, NPNT, NR2F1, NR4A1, NR4A2, NUDT5, NUP210, OAS2, OGN, OLFML1, OLR1, PAK6, PARP1, PARP12, PDGFRA, PDGFRL, PDIA4, PGK1, PI4K2B, PIP5K1A, PIP5K1C, PITX1, PLCB3, PLIN1, PLIN3, PLPP3, POFUT2, POLE, PPP1R11, PPP1R1A, PPP6R1, PPT1, PRC1, PRELID3B, PRKCD, PRKCI, PSME2, PTBP3, PTGDS, PTN, PTPRC, QSOX1, RAB11FIP1, RAB30, RAB31, RABL6, RAN, RARRES2, RASAL3, RB1, RBMS3, RBP1, RBPMS, RHBDF2, RHPN1, RNF126, RNF19B, RNF213, RPL11, RPL18, RPL24, RPL29, RPN1, RPN2, RPS20, RPS23, RSPO3, SAA1, SAMD9L, SCN7A, SCOC, SCRIB, SDC2, SDS, SEC24D, SELENOP, SELENOT, SERINC2, SERPINE1, SERPING1, SETBP1, SFRP1, SGK1, SGO1, SH3BP5, SLC16A3, SLC25A10, SLC2A4RG, SLC44A4, SLC52A2, SMAP2, SNRPN, SOD3, SPECC1, SPI1, SPINT1, SPINT2, SPTBN1, SREBF1, SRPX, ST14, STAT1, STIP1, STON1-GTF2A1L, SULF1, SULT1C4, SVIP, SYNGR2, TAP1, TASL, TASOR2, TAT, TBX18, TCF7L2, TFEC, TGM2, THBS1, TIMP2, TK1, TMEM132A, TMOD1, TMT1A, TNFSF10, TNS1, TNS2, TOP2A, TPD52, TPX2, TRARG1, TRIB1, TSPAN13, TTYH3, TUBA1C, TXNIP, TYMP, UBB, UBE2N, UBE2S, UBXN1, UHMK1, UROD, UTRN, VAMP2, VGLL4, VIM, VOPP1, VWA1, WIPI1, WSB2, WWC3, XAB2, YWHAH, YWHAZ, ZFP62, ZNF217, ZNF483, ZNF92

Column: Table_2.xls-Sheet1-LinRNA
Caption: 120 shared dysregulated lncRNAs were concordantly changed in luminal B BC and TNBC ( **Supplementary Table 2**)  Click here for additional data file
Genes (104): AAAS, ALDOA, ANP32A, AP2A1, ARF1, ARHGAP1, ATP1A1, BLTP2, BMP2K, BRAT1, CEP95, CISD3, COL1A2, COTL1, DAZAP2, DDB1, DDX10, DRAP1, ECSIT, EIF1B, ETFA, EXOSC9, FLOT1, FN1, GSTZ1, HMG20B, HMGA1, HNRNPC, ID3, IP6K2, ITPRID2, KIF22, KNOP1, LIMK1, LMO2, LONP1, MAP2K3, MFN2, MIF, MTA3, MVD, MYH9, NAXE, NDUFA5, NDUFA7, NOX4, NR4A1, OAS3, OAZ1, ODF2, OS9, PCOLCE, PDCD6, PDZRN3, PFKM, PHC3, PICALM, PNPLA2, POLR2C, PRELID1, PRMT2, PRRC2A, PRRX1, PSIP1, PSMB9, PSMC4, PSMC6, PSMD11, PTMA, RALGDS, RELA, RPL30, RPL32, RPL8, RPS8, RSL1D1, SCFD1, SLC39A7, SLTM, SMARCE1, SMG7, SMIM20, SNRPE, SNX5, SORBS3, SPART, SPP1, SRP19, TALDO1, TBCA, TMEM205, TPM4, TRIM29, TSHZ1, UACA, VAMP3, VAPA, VDAC2, WHR1, YBX3, ZFAND5, ZNF207, ZNG1E, ZNHIT3
